Gene lists read by software from the paper's tables and supplementary files (Rummagene). Names were converted to human gene symbols, whatever the organism studied; row order is not kept.

Genes (54): ANKRD31, ATM, ATR, ATRIP, BLM, BRCA2, C1orf146, CCNB1IP1, CDYL, CNTD1, CUL4A, CXXC1, EHMT2, EWSR1, EXO1, GEN1, HELLS, HFM1, IHO1, KASH5, KAT5, MDC1, MEI1, MLH1, MRE11, MSH4, PCNA, PDS5A, PDS5B, PRDM9, RAD18, RAD21, RAD50, RAD51B, RAD51C, REC8, RNF212, RPA2, SCML2, SETDB1, SGO2, SIRT1, SKP1, STAG3, SUN1, SWSAP1, SYCE1, SYCP1, SYCP2, TARDBP, TEX15, TOPBP1, TRIP13, ZCWPW1
Column: 41420_2023_1433_MOESM10_ESM.docx-0-Protein_name
Caption: available O-GlcNAcylation data for crucial meiosis-related proteins [34] and presented this information in Table **S1**  Supplementary table

Paper: PMC10185674
